Paper: PMC4254270
Source: Rummagene, which extracts columns of genes from supplementary tables. Genes are given as human symbols even where the study used another organism, and not in the table's order.

Column: v1.xml-Table_1-Gene
Genes (6): EGFR, ERBB2, ERCC1, KRAS, RRM1, TP53
